Paper: PMC13327515 (part 1 of 2)
Source: Rummagene, which extracts columns of genes from supplementary tables. Genes are given as human symbols even where the study used another organism, and not in the table's order.

Column: ppat.1014279.s005.xlsx-DENV_highly_vs_lowly_infected-gene
Genes (2078): A1CF, AAK1, AARS1, AARSD1, ABCA1, ABLIM3, ABRACL, ACACA, ACAD11, ACADVL, ACAT2, ACBD3, ACLY, ACOT13, ACOT7, ACOT9, ACOX3, ACSL1, ACSL4, ACTG1, ACTR10, ADD1, ADD3, ADGRA3, ADGRG6, ADGRL2, ADH5, ADI1, ADISSP, ADM2, ADPRS, ADRM1, ADSL, ADSS2, AEN, AFF4, AFP, AGA, AGMAT, AGPAT1, AGT, AHI1, AHNAK, AHR, AIMP1, AIRIM, AJUBA, AK2, AK4, AK6, AKAP1, AKAP17A, AKAP8, AKAP8L, AKAP9, AKIRIN1, AKIRIN2, AKNA, AKR1A1, ALAS1, ALDH1A1, ALDH2, ALDH3A2, ALDOA, ALG12, ALG14, ALG2, ALG5, AMOTL2, ANAPC11, ANAPC13, ANAPC5, ANG, ANKHD1, ANKRD1, ANKRD11, ANKRD12, ANKRD13D, ANKRD39, ANLN, ANO6, ANP32A, ANXA2, ANXA3, ANXA4, ANXA5, ANXA7, AP1S1, AP3D1, AP3S2, AP5Z1, APBA3, APLP2, APOA1, APOB, APOC3, APOH, APP, APRT, AQP3, ARCN1, AREG, ARF1, ARF4, ARF5, ARFGAP1, ARFGAP2, ARFGAP3, ARFIP2, ARG1, ARG2, ARHGAP18, ARHGAP29, ARHGDIA, ARHGEF2, ARID1B, ARID3B, ARID4A, ARID4B, ARIH2, ARL1, ARL13B, ARL14EP, ARL4A, ARL5A, ARL5B, ARL8B, ARLN, ARMCX3, ARMCX6, ARPC1B, ARPC5, ASB3, ASB8, ASF1B, ASNS, ASPM, ASRGL1, ASS1, ATF1, ATF2, ATF3, ATF4, ATF6, ATG101, ATG12, ATG13, ATG3, ATOX1, ATP1A1, ATP1B1, ATP1B3, ATP2B2, ATP5IF1, ATP5MC1, ATP5MC3, ATP5ME, ATP5MF, ATP5MG, ATP5MJ, ATP5MK, ATP6AP1, ATP6V0B, ATP6V0D1, ATP6V0E2, ATP6V1B2, ATP6V1C1, ATP6V1D, ATP6V1E1, ATP6V1G1, ATP6V1H, ATXN2L, ATXN7L3B, AUP1, AZI2, B3GAT3, B4GALNT1, B4GALT2, B4GAT1, BACH1, BAG3, BAG6, BBC3, BBLN, BBX, BCAM, BCAR1, BCAS2, BCAT1, BCAT2, BCKDHA, BCL3, BCL7B, BCLAF1, BET1, BET1L, BEX1, BEX2, BHLHA15, BHLHE40, BID, BIN1, BIRC2, BIRC5, BLTP2, BLVRB, BMP2, BNIP1, BNIP2, BNIP3L, BOLA3, BORCS6, BRD3, BRD4, BRF2, BRMS1L, BSCL2, BTD, BTF3L4, BTG1, BTG2, BTG3, BUD31, BZW1, C11orf98, C12orf57, C12orf75, C15orf61, C19orf53, C1QBP, C1orf115, C1orf52, C2orf72, C3, C9orf85, CADPS2, CALCOCO2, CALM1, CALM3, CALR, CAMLG, CANX, CAPRIN1, CARHSP1, CARS1, CASP4, CASP6, CAVIN1, CBX1, CBX3, CBX4, CBX5, CBY1, CCDC163, CCDC174, CCDC18, CCDC186, CCDC34, CCDC59, CCDC85B, CCDC86, CCDC88A, CCDC9, CCDC90B, CCDC91, CCDC93, CCL20, CCN1, CCNB1IP1, CCNC, CCND1, CCNH, CCNL1, CCNL2, CCNT2, CCPG1, CD24, CD320, CD46, CD55, CDC25A, CDC26, CDC37L1, CDC42EP1, CDC5L, CDC6, CDCA7, CDIP1, CDK10, CDK13, CDK2AP2, CDK5RAP1, CDK6, CDK7, CDKN1B, CDKN1C, CDKN2A, CDKN2B, CDKN3, CDR2, CDV3, CDX2, CEBPB, CEBPG, CELSR2, CENPF, CENPN, CENPV, CENPW, CENPX, CEP57, CEP78, CEP95, CERS6, CFDP1, CFL1, CFL2, CGRRF1, CHAC1, CHAF1A, CHD1L, CHD9, CHIC2, CHKA, CHMP2B, CHMP3, CHMP4A, CHMP4C, CHMP5, CHORDC1, CHPF, CHPT1, CHST13, CHTOP, CIRBP, CISD2, CISD3, CKAP4, CKB, CLASRP, CLCN7, CLDN1, CLGN, CLIC1, CLIC4, CLINT1, CLIP1, CLK1, CLK3, CLK4, CLSPN, CLTA, CLTB, CNOT10, CNOT2, CNOT4, CNPPD1, COA3, COA4, COA5, COASY, COBLL1, COCH, COG3, COL14A1, COL2A1, COL5A2, COMMD6, COPA, COPB1, COPB2, COPE, COPG1, COPS3, COPS4, COPS5, COPZ1, COQ10B, COQ4, COQ8A, COQ9, CORO1C, COX16, COX19, COX20, COX6B1, COX7A2L, COX7C, COX8A, COXFA4, CPB2, CPEB4, CPNE8, CPSF6, CRB3, CRBN, CREB3, CREB3L2, CREB5, CREBRF, CREBZF, CRELD1, CRELD2, CSE1L, CSF1, CSNK1D, CSNK2B, CSPP1, CSRNP1, CSRP1, CST3, CTH, CTNNB1, CTPS1, CTSC, CTTN, CWC25, CXCL1, CXCL2, CXCL3, CXCL8, CXXC5, CYB561A3, CYB5A, CYB5B, CYP1A1, CYP51A1, CYSTM1, CYTH2, DAAM1, DAB2, DAD1, DAG1, DAP, DAPK1, DAPK3, DARS1, DBI, DBN1, DBNDD1, DCAF10, DCBLD2, DCTN2, DCTPP1, DCUN1D5, DCXR, DDA1, DDIT3, DDIT4, DDOST, DDX17, DDX39A, DDX49, DDX56, DEDD2, DEK, DENND4A, DENND5A, DEPDC1B, DERL1, DERL2, DESI1, DGAT2, DHCR24, DHDDS, DHFR, DHRS3, DHX9, DIAPH3, DKK1, DLST, DNAH14, DNAJA3, DNAJB1, DNAJB11, DNAJB2, DNAJB4, DNAJB5, DNAJB9, DNAJC1, DNAJC10, DNAJC2, DNAJC24, DNAJC25, DNAJC3, DNAJC7, DNAJC9, DNAL4, DNTTIP1, DOHH, DOLPP1, DPAGT1, DPF2, DPH3, DPH7, DPM1, DPP3, DPYD, DR1, DST, DSTN, DTD1, DTNA, DTX3, DTYMK, DUS3L, DUSP1, DUSP10, DUSP11, DUSP12, DUSP14, DUSP16, DUSP3, DUSP8, DUT, DXO, DYM, DYNC1H1, DYNC1I2, DYNC1LI1, DYNC2I2, DYNLL1, DYRK4, EAF2, EBP, EBPL, ECD, ECSIT, EDEM1, EDEM2, EDF1, EFL1, EFNA1, EFNA5, EGFL7, EGFR, EGLN2, EHD4, EI24, EID1, EIF1, EIF1AX, EIF1B, EIF2A, EIF2AK3, EIF2B2, EIF2S1, EIF2S2, EIF3A, EIF3D, EIF3G, EIF3H, EIF3J, EIF3M, EIF4EBP1, EIF5, EIF6, ELF1, ELF3, ELOVL6, ELP1, ELP2, EMC2, EMC3, EMC7, EMC9, EMD, EML4, ENDOV, ENO3, ENY2, EOLA2, EPB41L2, EPC1, EPHA2, EPHX1, EPRS1, ERG28, ERGIC2, ERLEC1, ERN1, ERO1B, ERP44, ESCO1, ESF1, ETFA, ETV4, EWSR1, EXOSC1, EXOSC7, EXOSC8, F7, FABP1, FABP3, FABP5, FADS2, FAM133B, FAM162A, FAM162B, FAM168B, FAM177A1, FAM193B, FAM204A, FAM20A, FAM217B, FAM50A, FANCI, FARSA, FASN, FASTK, FASTKD4, FBLIM1, FBXL12, FBXO22, FBXO42, FCGRT, FGA, FGB, FGD4, FGFR4, FICD, FILIP1L, FIP1L1, FKBP11, FKBP14, FKBP1A, FKBP1C, FKBP2, FKBP4, FLOT1, FLOT2, FLRT3, FMNL2, FNBP4, FNDC3A, FNDC3B, FNIP1, FNTA, FOXA2, FOXA3, FOXM1, FOXO3, FRA10AC1, FRAS1, FSCN1, FSTL3, FTSJ1, FUOM, FZD5, G3BP1, G6PC3, G6PD, GABARAPL1, GABARAPL2, GADD45A, GADD45B, GAL, GALE, GALK2, GALNT13, GAR1, GARS1, GAS2L1, GATM, GCC2, GCHFR, GCSH, GDF15, GET3, GFPT1, GGCT, GGH, GGNBP2, GHITM, GINS2, GJB1, GLO1, GLRX2, GLRX3, GLRX5, GLUD1, GLUL, GLYCTK, GMPPA, GMPPB, GNA13, GNG10, GNG4, GNL2, GNL3, GNPAT, GNS, GOLGA2, GOLGA4, GOLGA5, GOLGA8A, GOLGB1, GOLM1, GOLPH3L, GOLT1A, GOLT1B, GOPC, GORAB, GORASP2, GOSR1, GOSR2, GOT1, GOT2, GPANK1, GPATCH3, GPATCH4, GPBP1, GPC3, GPER1, GPHRA, GPHRB, GPI, GPKOW, GPN2, GPR108, GPRC5C, GPT2, GPX2, GPX3, GRPEL2, GSTK1, GSTM1, GTF2B, GTF2F1, GTF2H1, GTF2H4, GTF2H5, GTF2I, GTF3A, GTF3C1, GTPBP2, GTPBP4, GTSF1, GZF1, H1-0, H1-2, H1-5, H2AC25, H2AX, H2AZ1, H2AZ2, H2BC12, H3-3A, H4C3, HACD3, HACL1, HAX1, HBEGF, HBP1, HBS1L, HDAC1, HDAC5, HDAC9, HDDC2, HDGF, HDHD3, HDLBP, HEBP2, HELLS, HERPUD1, HEXA, HGS, HID1, HIF1A, HINT1, HKDC1, HLA-A, HM13, HMGA1, HMGA2, HMGB1, HMGB2, HMGB3, HMGCL, HMGN1, HMGN2, HMGN3, HMGXB3, HNF1A, HNRNPA1, HNRNPAB, HNRNPDL, HNRNPH3, HOOK1, HP1BP3, HPS1, HSBP1, HSCB, HSD11B2, HSD17B2, HSD17B7, HSP90B1, HSPA13, HSPA1A, HSPA1B, HSPA5, HSPA8, HSPA9, HSPB8, HSPBAP1, HSPE1, HTATIP2, HYAL2, HYOU1, IARS1, IARS2, IBTK, ICA1, ICAM1, ID1, ID2, IDH1, IER2, IER3, IFRD1, IFT43, IGBP1, IGDCC3, IGF2BP1, IGFBP1, IK, IKBIP, IL32, IL6ST, ILF2, ILK, ILKAP, IMMP1L, IMP3, IMPA2, ING3, INHBE, INPP1, IP6K1, IQCB1, IQSEC1, IRAK2, IRF1, IRF2BP2, ISCU, ISG20, ISL2, ISOC2, IST1, ITCH, ITGA6, ITGAV, JMJD1C, JMJD6, JMY, JPT1, JUN, JUNB, JUND, KANSL2, KATNA1, KATNB1, KCMF1, KCNT2, KCTD3, KCTD5, KDELR2, KDELR3, KDM5B, KDM6B, KIF16B, KIF21A, KIF5B, KIF5C, KIFC3, KIN, KIZ, KLB, KLF10, KLF4, KLF6, KLF7, KLHDC2, KLHL23, KLHL24, KLHL28, KNG1, KRR1, KRT18, KRTCAP2, KYAT3, LACTB2, LAPTM4A, LAPTM4B, LARP1B, LARP6, LBR, LCORL, LDHA, LDOC1, LENG1, LGALS1, LGALS8, LGR4, LIG1, LIN37, LMAN1, LMAN2, LMCD1, LMNA, LMNB1, LMO4, LOC102724594, LONP1, LOXL4, LPGAT1, LRIF1, LRP1B, LRRC42, LRRC49, LRRC59, LRRFIP2, LSM1, LSM10, LSM2, LSM3, LSM4, LSM5, LSM6, LSM7, LTN1, LUC7L, LUC7L2, LURAP1L, LYPLAL1, LYSMD3, LYZ, LZTFL1, MAD2L1BP, MAEA, MAF1, MAFF, MAFG, MAFK, MAGOHB, MAGT1, MALSU1, MANF, MAOB, MAP1B, MAP1LC3B, MAP1LC3B2, MAP3K20, MAP4K4, MAP7D1, MARCHF7, MARCKS, MARCKSL1, MARS1, MAT2A, MBD1, MBIP, MBNL2, MBNL3, MCEE, MCFD2, MCL1, MCM10, MCM2, MCM3, MCM4, MCM5, MCM6, MCM7, MCOLN1, MDK, MDM4, MDN1, MEA1, MECOM, MED10, MED19, MED8, MEF2A, MEF2B, MEF2D, METTL26, METTL6, METTL9, MEX3A, MFAP2, MGAT1, MGAT2, MGAT5, MGLL, MGST1, MGST2, MGST3, MIA2, MIA3, MICOS13, MIDEAS, MIER1, MIF, MIMS2, MIS12, MITD1, MIX23, MKI67, MKRN2, MLF2, MLH1, MLLT11, MLX, MMADHC, MMD, MNAT1, MOB4, MON2, MORF4L2, MOSPD1, MPHOSPH6, MPHOSPH8, MPV17, MPV17L2, MRPL10, MRPL11, MRPL16, MRPL17, MRPL2, MRPL21, MRPL22, MRPL23, MRPL34, MRPL37, MRPL38, MRPL41, MRPL45, MRPL48, MRPL49, MRPL57, MRPL58, MRPS18A, MRPS18B, MRPS18C, MRPS22, MRPS25, MRPS26, MRPS30, MRPS31, MRPS34, MRPS6, MRRF, MRTFA, MSANTD3, MSH6, MSMO1, MSRB1, MST1, MSTO1, MTRFR, MUL1, MUS81, MXD1, MYADM, MYBL2, MYC, MYCBP, MYCN, MYDGF, MYG1, MYH10, MYH9, MYL12A, MYL12B, MYNN, MZT2A, MZT2B, N4BP2, N4BP2L2, NAA20, NAA38, NAA60, NAE1, NAGK, NAMPT, NANS, NAPA, NAPEPLD, NARF, NARS1, NASP, NAT9, NAV2, NAXE, NBR1, NCAPD2, NCAPG, NCBP2AS2, NCF2, NCK1, NCOA7, NDC1, NDUFA2, NDUFAF2, NDUFAF8, NDUFB1, NDUFB10, NDUFB2, NDUFB3, NDUFB4, NDUFB6, NDUFB7, NDUFC1, NDUFS5, NECAP2, NEDD4, NEDD9, NEK6, NELFA, NELFE, NENF, NES, NET1, NEU1, NEU4, NEURL3, NFE2L1, NFE2L2, NFIA, NFIL3, NFKB2, NFKBIA, NFKBIB, NFKBIE, NFKBIL1, NFU1, NFXL1, NFYC, NGDN, NHP2, NICOL1, NID1, NIFK, NINJ1, NIPSNAP1, NKAP, NKIRAS1, NKIRAS2, NKTR, NLN, NMB, NMD3, NME3, NME4, NOAZFP, NOL7, NOL8, NOP53, NOP56, NOP58, NOSTRIN, NPPB, NPW, NQO1, NR0B2, NR1D1, NR1D2, NR2F2, NR3C1, NRBF2, NREP, NRP2, NSD1, NSD2, NSMCE2, NSRP1, NSUN4, NSUN5, NT5C2, NUAK2, NUB1, NUCB2, NUCKS1, NUDT1, NUDT16, NUDT8, NUDT9, NUP155, NUP210, NUP54, NUPR1, NUS1, NXT1, OCLN, ODR4, OIP5, ONECUT1, OPTN, ORAI2, ORMDL1, OS9, OSBP, OSBPL2, OSER1, OSGIN1, OSTC, OSTM1, OTUD5, OXNAD1, OXSM, P4HB, PABPC1L, PABPC4, PACS1, PAFAH1B3, PAIP2, PAK1IP1, PARM1, PARP1, PARP2, PATL1, PAWR, PBX1, PCBD1, PCBP1, PCCA, PCGF1, PCK2, PCLAF, PCNA, PCNP, PCYOX1, PDCD11, PDCD4, PDIA3, PDIA4, PDIA5, PDIA6, PDLIM5, PDPK1, PDRG1, PEA15, PEBP1, PEF1, PEG10, PELO, PERP, PES1, PET100, PEX13, PFDN1, PFN2, PGAM1, PGD, PGM3, PGRMC1, PHACTR2, PHB1, PHC2, PHF1, PHF14, PHF20L1, PHF23, PHGDH, PHLDA1, PHLDB2, PHYH, PIGP, PIH1D1, PIM3, PIN4, PIP4P1, PIP5K1A, PITPNB, PITPNM1, PJA2, PKM, PLAAT3, PLD3, PLEKHH2, PLIN2, PLOD3, PLPP5, PLRG1, PMAIP1, PMM2, PMPCA, PMPCB, PNPLA2, PNPLA8, PNRC1, POC5, POLD2, POLD4, POLE4, POLR1G, POLR2A, POLR2C, POLR2F, POLR2I, POLR2L, POLR3C, POLR3D, POLR3K, PON1, PON2, POP1, PPARGC1A, PPDPF, PPIB, PPID, PPIE, PPIG, PPIL4, PPP1CC, PPP1R12A, PPP1R13L, PPP1R15A, PPP6C, PQBP1, PRADC1, PRDX1, PRDX4, PREB, PRKAA2, PRKAB1, PRKAR2A, PRKCSH, PRKDC, PRKRA, PRLR, PROS1, PROSER2, PRPF38B, PRR14, PRR14L, PRRC1, PRXL2A, PSAP, PSAT1, PSD3, PSENEN, PSMA3, PSMA5, PSMB1, PSMC4, PSMD14, PSMD2, PSMD6, PSMD7, PSMD8, PSMD9, PSMF1, PSMG1, PSMG2, PSPH, PTDSS1, PTGR1, PTMA, PTMS, PTPDC1, PTPN23, PTS, PTTG1, PUS7L, PVR, PXMP2, PYCR1, PYURF, QDPR, RAB10, RAB11B, RAB18, RAB1A, RAB24, RAB2A, RAB31, RAB32, RAB3GAP2, RAB4A, RAB5A, RAB6A, RAB7A, RAB9A, RABAC1, RABGEF1, RABGGTB, RAC3, RAD9A, RAE1, RAI14, RALBP1, RAMAC, RAMP1, RAMP2, RAN, RANBP1, RANGAP1, RARA, RARS2, RASD1, RASSF1, RASSF7, RB1CC1, RBCK1, RBM18, RBM3, RBM39, RBM4, RBM42, RBM5, RBM7, RBMX, RBMX2, RBP1, RBX1, RCC1, RCHY1, RCN1, RCN2, REEP5, REEP6, RELB, RELN, RERE, REXO2, RFC1, RHBDD3, RHEB, RHOB, RHOQ, RHOU, RIC8A, RIDA, RIMOC1, RINT1, RIOK2, RIOK3, RIPOR1, RIT1, RMND5B, RMP64, RND1, RND3, RNF10, RNF11, RNF113A, RNF114, RNF13, RNF181, RNF185, RNF25, RNF41, RNF5, RNFT1, RNH1, RP9, RPA3, RPAIN, RPF1, RPF2, RPL22, RPL23, RPL23A, RPL24, RPL31, RPL35, RPL36A, RPL39, RPL41, RPL7A, RPN1, RPN2, RPS10-NUDT3, RPS15, RPS19BP1, RPS2, RPS26, RPS27L, RPS29, RPS6KA3, RRAGC, RRM2, RRN3, RRP12, RRP1B, RRS1, RSL24D1, RSPRY1, RSRC2, RTCA, RTL8B, RTL8C, RTN3, RUSF1, RWDD2A, S100A10, S100A13, S100P, SAA4, SAC3D1, SACK1G, SAE1, SAMD11, SAMD4A, SAP30BP, SAR1B, SARAF, SARNP, SARS1, SAT1, SAT2, SBDS, SCD, SCFD1, SCGN, SCN9A, SCNM1, SCP2, SCYL1, SDAD1, SDC1, SDC4, SDE2, SDF2L1, SEC11C, SEC13, SEC22B, SEC23B, SEC23IP, SEC24A, SEC24D, SEC31A, SEC61A1, SEC61B, SEC61G, SEC62, SEC63, SEL1L, SELENOF, SELENOK, SELENOM, SELENOS, SEMA4G, SEPTIN9, SERBP1, SERINC1, SERP1, SERPINA5, SERPINA6, SERPIND1, SERPINE2, SERPINF1, SERPING1, SERTAD2, SERTAD3, SESN2, SET, SETD5, SETX, SF3B2, SF3B5, SGK1, SGMS1, SGTA, SH2B3, SH3BP2, SH3GLB1, SH3TC1, SHC1, SHC2, SHCBP1, SIAH2, SIGMAR1, SIL1, SIRAL1, SIRT2, SIRT6, SIVA1, SKA2, SKIL, SKP2, SLC10A7, SLC12A4, SLC13A5, SLC16A1, SLC17A9, SLC18B1, SLC19A1, SLC1A4, SLC1A5, SLC22A15, SLC25A1, SLC25A23, SLC25A25, SLC25A3, SLC25A36, SLC25A38, SLC25A4, SLC25A46, SLC25A5, SLC29A2, SLC29A4, SLC2A2, SLC2A6, SLC2A8, SLC30A10, SLC30A5, SLC30A7, SLC31A1, SLC31A2, SLC35A2, SLC35B1, SLC38A1, SLC38A2, SLC39A14, SLC39A5, SLC39A7, SLC3A2, SLC40A1, SLC43A1, SLC44A1, SLC4A1AP, SLC50A1, SLC52A2, SLC66A1, SLC67A2, SLC6A11, SLC6A6, SLC6A9, SLC7A1, SLC7A10, SLC7A11, SLC7A5, SLC7A6OS, SLC9D1, SLIRP, SLU7, SMAD5, SMAD6, SMAD7, SMAP1, SMARCA1, SMARCA4, SMC1A, SMDT1, SMG9, SMIM14, SMIM26, SMIM7, SMLR1, SMNDC1, SMOX, SMS, SNAP25, SNAPC1, SND1, SNORC, SNRNP25, SNRPA, SNRPB2, SNRPC, SNRPD1, SNRPD2, SNRPE, SNRPF, SNRPG, SNW1, SNX13, SNX2, SNX7, SNX8, SOD1, SORD, SOX5, SOX9, SPAG5, SPAG9, SPATA33, SPCS2, SPG7, SPON2, SPOP, SPR, SPRING1, SPSB3, SPTBN2, SPTLC3, SPTY2D1, SQSTM1, SRA1, SREK1, SRP19, SRP54, SRP68, SRP72, SRP9, SRPK1, SRPRA, SRPRB, SRSF10, SRSF11, SRSF5, SSR1, SSR2, SSR3, SSR4, SSU72, ST13, ST3GAL6, STARD7, STBD1, STC2, STK16, STK26, STK40, STMN1, STMP1, STOM, STT3A, STX18, STX3, STX5, STYXL1, SUCLG1, SUCO, SUMO2, SUMO3, SUPT7L, SUPV3L1, SURF4, SVIP, SYF2, SYNM, SYS1, SYVN1, TACC1, TACC3, TAF1A, TAF1D, TAF9, TAGLN2, TANK, TARS1, TASOR2, TASP1, TATDN1, TAX1BP1, TBC1D10A, TBC1D15, TBC1D17, TBC1D23, TBC1D5, TBCB, TBL2, TBP, TCEA1, TCEAL4, TCEAL9, TCF25, TCF3, TCIM, TCOF1, TDG, TEAD2, TECR, TENM2, TERF2IP, TES, TEX264, TFB2M, TFE3, TFF3, TFG, TGDS, TGFBI, TGIF1, THAP1, THAP5, THBS1, THEM4, THOC3, THRB, THUMPD3, TIA1, TIAL1, TIFA, TIMCC, TIMELESS, TIMM17A, TIMM44, TIMM8B, TIMM9, TIMP3, TIPRL, TKT, TLE1, TLE5, TM2D1, TM4SF1, TM7SF2, TM9SF1, TMA7, TMED10, TMED2, TMED4, TMED5, TMED7, TMED9, TMEM101, TMEM106C, TMEM109, TMEM11, TMEM140, TMEM141, TMEM14A, TMEM14B, TMEM151A, TMEM160, TMEM167B, TMEM177, TMEM179B, TMEM183A, TMEM198, TMEM208, TMEM214, TMEM219, TMEM222, TMEM223, TMEM256, TMEM259, TMEM263, TMEM37, TMEM39A, TMEM41B, TMEM43, TMEM45A, TMEM50B, TMEM9, TMEM97, TMEM98, TMF1, TMPO, TMSB10, TMT1B, TMX2, TMX4, TNFAIP3, TNFRSF10B, TNFRSF12A, TNFRSF9, TNIP1, TNKS2, TOGARAM1, TOLLIP, TOM1, TOMM22, TOMM5, TOMM7, TOP2A, TOX4, TP53BP2, TPD52L2, TPGS2, TPI1, TPM2, TPM3, TPP1, TPT1, TPX2, TRA2A, TRA2B, TRABD, TRAF2, TRAK2, TRAM1, TRAPPC3, TRAPPC6B, TRIB3, TRIM11, TRIM27, TRIM28, TRIM5, TRIP6, TRMO, TRPC4AP, TSC22D1, TSC22D2, TSC22D3, TSEN15, TSG101, TSLIG2, TSPAN3, TSPAN5, TSPAN6, TSPYL2, TSSC4, TTC1, TTC33, TTLL12, TTLL7, TTR, TUBA1B, TUBA1C, TUBB, TUBB3, TUBB4B, TUBE1, TUBG1, TULP3, TUSC2, TUT4, TVP23B, TWF2, TXN, TXNDC11, TXNDC17, TXNDC9, TXNL1, TXNL4A, TXNRD1, TYMS, TYW3, TYW5, UACA, UAP1, UAP1L1, UBA5, UBA52, UBALD1, UBAP1, UBC, UBD, UBE2B, UBE2D3, UBE2E3, UBE2H, UBE2J1, UBE2N, UBE2V2, UBQLN1, UBTF, UBXN1, UBXN4, UCHL3, UCHL5, UCP2, UFL1, UFM1, UGP2, UHRF1, UNC119, UNG, UPP1, UQCC3, UQCR10, UQCR11, UQCRB, UQCRH, UROS, USB1, USE1, USO1, USP15, USP16, USP46, USP47, UTP11, UTP23, UTP6, UVRAG, UXS1, VAPA, VAPB, VCP, VDAC2, VDAC3, VEZF1, VEZT, VGLL4, VIL1, VMA12, VPS28, VPS37A, VPS37C, VSNL1, VTN, WAC, WARS1, WASHC4, WBP2, WBP4, WDFY1, WDR25, WDR45, WDR73, WDSUB1, WHAMM, WHR1, WIPI1, WRN, WSB1, XAB2, XBP1, XPA, XPOT, XRCC5, XRN2, XTBD1, YAF2, YARS1, YBX1, YIF1B, YIPF2, YIPF3, YIPF4, YIPF5, YIPF6, YJU2B, YKT6, YLPM1, YME1L1, YPEL2, YPEL5, YRDC, YTHDC1, YTHDF2, YWHAH, YWHAQ, YY1AP1, ZBTB17, ZBTB2, ZBTB43, ZBTB48, ZBTB5, ZBTB7B, ZC3H15, ZC3H7A, ZCCHC7, ZCCHC8, ZDHHC12, ZDHHC3, ZEB1, ZFAND1, ZFAND2A, ZFAND2B, ZFAND3, ZFAND5, ZFP36, ZFP36L1, ZFP36L2, ZFPL1, ZMYM5, ZNF124, ZNF207, ZNF24, ZNF274, ZNF292, ZNF324, ZNF394, ZNF408, ZNF410, ZNF444, ZNF511, ZNF581, ZNF593, ZNF622, ZNF638, ZNF644, ZNF841, ZNG1E, ZNHIT2, ZNHIT3, ZNRD2, ZNRF3, ZSWIM8, ZWINT

Column: ppat.1014279.s005.xlsx-YFV_highly_vs_lowly_infected-gene
Genes (1852): A1CF, AAK1, AARS1, ABHD14B, ABI1, ABLIM3, ABRAXAS2, ACAA1, ACBD3, ACOT7, ACSL1, ACSL3, ACTR3, ACY1, ADD3, ADGRG6, ADI1, ADISSP, AFDN, AFF4, AFP, AFTPH, AGO3, AGPAT1, AGT, AHCYL1, AHR, AIMP1, AJUBA, AK1, AK4, AK6, AKAP13, AKAP8L, AKAP9, AKIRIN1, AKIRIN2, AKNA, AKR1A1, ALAS1, ALDOA, ALG2, ALX1, AMMECR1L, AMOTL2, ANAPC13, ANKHD1, ANKRD1, ANKRD11, ANKRD12, ANKRD17, ANKRD39, ANXA4, ANXA5, AP1S1, AP2M1, AP2S1, AP3D1, APOA1, APOB, APOC3, APOH, APRT, ARCN1, AREG, ARF1, ARF5, ARF6, ARFGAP3, ARFGEF2, ARFIP2, ARG1, ARHGAP29, ARHGAP35, ARHGAP5, ARHGDIA, ARHGEF2, ARID1A, ARID4A, ARID4B, ARID5B, ARIH1, ARIH2, ARL1, ARL13B, ARL14EP, ARL4A, ARL5B, ARL6IP1, ARL8B, ARLN, ARMCX3, ARMCX6, ARNT, ARRDC3, ASB3, ASCC3, ASF1B, ASH1L, ASNS, ASXL1, ASXL2, ATF1, ATF2, ATF3, ATF4, ATF6, ATG101, ATG12, ATG14, ATG3, ATOSA, ATOX1, ATP13A3, ATP1A1, ATP1B3, ATP2B2, ATP5IF1, ATP5MC1, ATP5MC3, ATP5ME, ATP5MF, ATP5MJ, ATP5MK, ATP6V0A1, ATP6V0D1, ATP6V1C1, ATP6V1D, ATP6V1E1, ATP6V1G1, ATRX, ATXN1, ATXN2, ATXN2L, AURKAIP1, AVL9, AZI2, B3GAT3, B4GALNT1, B4GAT1, BACH1, BACH2, BAG2, BAG3, BAIAP2L1, BAMBI, BANF1, BANP, BAZ1B, BAZ2B, BBC3, BBX, BCAP31, BCAR1, BCAS2, BCAS3, BCAT2, BCL3, BCLAF1, BDP1, BET1, BEX1, BEX2, BFAR, BHLHE40, BICC1, BID, BIN1, BIRC2, BLTP3B, BMP2, BNIP1, BNIP2, BOD1L1, BOLA3, BOP1, BRAF, BRD2, BRD4, BRI3, BRPF1, BSCL2, BTAF1, BTD, BTF3L4, BTG1, BTG2, BTG3, C11orf24, C11orf98, C12orf57, C12orf75, C15orf61, C19orf53, C1QBP, C1orf50, C1orf52, C5orf34, C8orf76, C9orf85, CAB39, CACYBP, CADPS2, CALD1, CALM1, CALM3, CALU, CAMLG, CANX, CAPN7, CARHSP1, CARS1, CASP3, CASP4, CASP6, CAT, CAVIN1, CBR1, CBX1, CBX4, CCDC107, CCDC12, CCDC174, CCDC18, CCDC186, CCDC43, CCDC50, CCDC59, CCDC85B, CCDC86, CCDC91, CCDC93, CCL20, CCN1, CCN2, CCNB1IP1, CCNG2, CCNL1, CCNT1, CCNT2, CCPG1, CCT3, CD151, CD24, CD320, CDC34, CDC42EP1, CDC5L, CDC73, CDCA7, CDK10, CDK13, CDK2AP2, CDK5, CDKN1B, CDKN2B, CDV3, CEBPB, CEBPG, CEBPZ, CELF1, CELSR2, CEMIP2, CENPN, CENPW, CENPX, CEP170, CEP290, CEP295, CEP350, CEP57, CEP95, CERS4, CFDP1, CFL1, CFL2, CHD2, CHD6, CHD7, CHD9, CHIC2, CHID1, CHKA, CHLSN, CHMP2B, CHORDC1, CHPF, CHPT1, CHST13, CHST9, CIRBP, CISD3, CITED2, CKAP4, CKB, CLCN6, CLDN1, CLGN, CLIC4, CLINT1, CLIP1, CLK1, CLK3, CLK4, CLSPN, CNKSR3, CNNM2, CNOT10, CNOT2, CNOT4, CNST, CNTNAP2, COA3, COA4, COA7, COCH, COG3, COL2A1, COL5A2, COPA, COPB1, COPG1, COPS5, COPS6, COQ10B, COQ8A, COX16, COX20, COX6B1, COX7A2L, COX7B, COXFA4, CPB2, CPEB4, CPSF6, CPSF7, CRBN, CREB1, CREB3L2, CREB5, CREBRF, CREBZF, CRIM1, CRK, CSF1, CSNK1A1, CSNK1D, CSPP1, CSRNP1, CSRP1, CSRP2, CTH, CTNND1, CTPS1, CTSA, CTSC, CUL3, CUX1, CWC25, CXCL1, CXCL2, CXCL3, CXCL8, CXXC5, CYB561D2, CYB5A, CYB5R3, CYBA, CYP1A1, CYSTM1, DAAM1, DAB2, DAPK3, DBF4, DBI, DBN1, DBNL, DCAF10, DCP1A, DCPS, DCTN2, DCTPP1, DCXR, DDC, DDIT3, DDIT4, DDOST, DDX21, DDX39A, DDX49, DEDD2, DEF8, DENND10, DENND4A, DENND5A, DERL2, DESI2, DHCR24, DHRS3, DHX36, DIAPH3, DIP2B, DKK1, DLC1, DNAH14, DNAJA1, DNAJA3, DNAJB1, DNAJB11, DNAJB9, DNAJC1, DNAJC10, DNAJC2, DNAJC25, DNAJC3, DNAJC9, DOCK4, DOHH, DPM1, DPP3, DPP8, DPYD, DRAM1, DRAM2, DST, DTNA, DTYMK, DUSP1, DUSP10, DUSP12, DUSP16, DUSP3, DUSP6, DUSP8, DXO, DYNC1LI2, DYNC2I2, DYNLL1, DYRK1A, E2F3, EAF1, EAF2, EAPP, EBPL, EDEM1, EDEM2, EDEM3, EDN1, EEA1, EFCAB10, EFL1, EFNA1, EFTUD2, EGLN2, EI24, EID1, EIF1, EIF1AX, EIF1B, EIF2A, EIF2AK3, EIF2S2, EIF3A, EIF4A2, EIF4B, EIF4E2, EIF4G3, EIF5, ELF1, ELF2, ELF3, ELOA, ELP2, EMC2, ENAH, ENC1, ENDOV, ENO1, ENTREP3, ENY2, EPC1, EPC2, EPHA2, EPHX1, EPN1, EPRS1, EPS8, ERBIN, ERF, ERGIC2, ERH, ERLEC1, ERN1, ERO1B, ERP44, ERRFI1, ESCO1, ESF1, ETS2, EVI5, EXOSC1, EXOSC8, FABP1, FABP5, FAF2, FAM133B, FAM151A, FAM162A, FAM193A, FAM24B, FAM53C, FBLIM1, FBXL12, FBXO2, FBXO34, FBXO42, FCGRT, FGA, FGB, FGD4, FGG, FHIT, FIBP, FICD, FIGN, FILIP1L, FIP1L1, FKBP14, FKBP1A, FKBP1C, FKBP4, FLNB, FLRT3, FNBP1L, FNBP4, FNDC3A, FNDC3B, FNIP1, FNIP2, FNTA, FOXA2, FOXA3, FOXJ3, FOXN2, FOXO1, FOXO3, FRA10AC1, FRAT2, FRY, FSCN1, FSD1L, FSTL3, FTSJ3, FUOM, FURIN, FZD5, G2E3, G3BP1, G6PC3, G6PD, GABARAPL1, GADD45A, GADD45B, GAL, GALK2, GAPVD1, GARS1, GATA2, GATAD2B, GATM, GBF1, GCC2, GCHFR, GCSH, GDF15, GFPT1, GGNBP2, GIGYF2, GINS2, GIPC1, GJB1, GK, GLA, GLIS3, GLO1, GLRX, GLUD1, GLUL, GMPPA, GMPPB, GNA13, GNL2, GNL3, GNPDA1, GNS, GOLGA2, GOLGA4, GOLGA5, GOLGB1, GOLM1, GOLPH3L, GOLT1A, GOLT1B, GON4L, GOPC, GORAB, GORASP2, GOSR1, GOT1, GPATCH2, GPATCH3, GPATCH4, GPATCH8, GPBP1, GPBP1L1, GPC6, GPCPD1, GPI, GPR108, GPRC5C, GPX2, GPX3, GRPEL2, GSK3B, GSTM1, GSTM3, GTF2B, GTF2H1, GTF2H5, GTF3A, GTF3C6, GTPBP2, GTPBP4, GULP1, GZF1, H1-0, H1-1, H1-10, H1-2, H1-5, H2AC25, H2AC6, H2AX, H2AZ1, H4C3, HAMP, HAX1, HBEGF, HBP1, HDAC9, HDDC2, HEBP2, HECTD1, HEG1, HELLS, HELQ, HELZ, HERPUD1, HES1, HES4, HGD, HHEX, HIC2, HID1, HIF1A, HIVEP2, HMGA2, HMGB1, HMGB3, HMGCL, HMGN1, HMGN2, HMGN3, HMGXB3, HMGXB4, HMOX1, HNF1A, HNRNPAB, HNRNPH1, HNRNPH3, HNRNPR, HNRNPU, HOOK3, HP, HPS1, HSBP1, HSD11B2, HSD17B2, HSD17B7, HSP90AA1, HSP90B1, HSPA13, HSPA1A, HSPA5, HSPA8, HSPA9, HSPB1, HSPB8, HSPE1, HTATIP2, HYAL2, HYOU1, IARS1, IBTK, ICA1, ICAM1, ID2, ID3, IDH1, IER2, IER3, IFRD1, IFRD2, IGF2, IGF2R, IL32, IL6ST, ILK, IMMP1L, IMP3, IMPA2, IMPDH1, ING3, INHBE, INO80, INO80D, INO80E, INPP1, INSIG1, INSR, IP6K1, IP6K2, IRAK2, IRF1, IRF2BP2, ISG20, ISL2, IST1, ITCH, ITGAV, IWS1, JADE1, JAG1, JAK1, JMJD1C, JMJD6, JMY, JPT1, JUN, JUNB, JUND, KANSL1, KANSL2, KAT6A, KATNA1, KBTBD2, KCMF1, KCNJ8, KCNMB3, KCNT2, KDM2A, KDM4A, KDM5A, KDM5B, KDM6A, KDM6B, KIAA0232, KIAA0319L, KIF16B, KIF21A, KIF5B, KIF5C, KIFC3, KIN, KIZ, KLF10, KLF3, KLF4, KLF6, KLF7, KLF9, KLHDC3, KLHL24, KLHL28, KLHL5, KNG1, KPNA1, KRAS, KRCC1, KRIT1, KYAT3, LACTB2, LAGE3, LAP3, LARP1B, LARP4, LARP6, LARS1, LASP1, LATS2, LCOR, LCORL, LDAH, LDHA, LDLR, LENG1, LETMD1, LGALS3, LGALS8, LHPP, LIN37, LIPC, LMAN1, LMCD1, LMNB1, LOC102724594, LONP1, LOXL4, LPIN2, LPP, LRIF1, LRMDA, LRPAP1, LRRC8A, LRRC8D, LRRFIP1, LRRFIP2, LSM1, LSM2, LSM3, LSM4, LSM5, LSM7, LSM8, LTAP1, LTN1, LUC7L, LUC7L2, LYPLAL1, LYSMD3, LYZ, LZTFL1, MACF1, MACROH2A1, MAD2L1BP, MAFF, MAFG, MAFK, MAGEF1, MALSU1, MANF, MAOB, MAP1B, MAP1LC3B, MAP1LC3B2, MAP2K7, MAP3K2, MAP3K20, MAPK1IP1L, MAPK6, MARCHF7, MARCKSL1, MARS1, MAST4, MAT2A, MAU2, MBIP, MBNL1, MBNL2, MCEE, MCFD2, MCL1, MCM10, MCM2, MCM3, MCM4, MCM5, MCM6, MCM7, MDM2, MEA1, MED1, MED10, MED13, MED13L, MED19, MED30, MED8, MEF2A, MEF2D, METTL26, METTL6, MFAP2, MGA, MGLL, MGST1, MGST2, MGST3, MIA2, MIA3, MICAL3, MICOS13, MICU1, MICU3, MID1IP1, MIDEAS, MIDN, MIER1, MINDY2, MIS12, MITD1, MKLN1, MLF2, MLH1, MLLT10, MLLT11, MMD, MNAT1, MOSPD1, MPHOSPH10, MPHOSPH6, MPHOSPH8, MRPL10, MRPL11, MRPL16, MRPL17, MRPL20, MRPL23, MRPL24, MRPL4, MRPL41, MRPL51, MRPS12, MRPS15, MRPS18B, MRPS25, MRPS26, MRPS31, MRPS34, MRPS6, MRPS7, MRRF, MSMO1, MSRB1, MST1, MXD1, MYC, MYCBP, MYCN, MYDGF, MYH9, MYL6, MYL9, MYNN, MYSM1, N4BP2L2, NAA20, NAA35, NAA38, NAA60, NAE1, NAMPT, NANS, NAPA, NARF, NASP, NAV2, NAXE, NBEAL1, NBPF12, NBR1, NCK1, NCOA2, NCOA7, NDC80, NDUFA13, NDUFA2, NDUFA3, NDUFAF3, NDUFAF8, NDUFB1, NDUFB2, NDUFB3, NDUFB4, NDUFB6, NDUFC1, NDUFS4, NDUFS5, NEDD4L, NEDD8, NEDD9, NELFA, NEMF, NES, NEU1, NEURL3, NFAT5, NFATC2, NFE2L1, NFE2L2, NFIL3, NFKB1, NFKB2, NFKBIA, NFKBIB, NFKBIE, NFKBIL1, NFX1, NFXL1, NGDN, NHERF1, NHP2, NHSL1, NICOL1, NIFK, NIPBL, NKAP, NKIRAS1, NKTR, NMB, NME1, NME4, NOAZFP, NOC3L, NOL8, NOLC1, NOP56, NOP58, NOSTRIN, NPPB, NQO1, NQO2, NR0B2, NR1D2, NR1H4, NR2C1, NR3C1, NR5A2, NRBF2, NREP, NRIP1, NRP2, NSD3, NSMCE2, NSRP1, NSUN4, NSUN6, NT5C2, NTS, NUAK1, NUAK2, NUCB2, NUDT1, NUDT16L1, NUDT8, NUFIP1, NUP54, NUPR1, NVL, NXT1, OCIAD1, ODR4, OGA, OGG1, ONECUT2, OPTN, ORC6, ORM1, ORM2, ORMDL2, OS9, OSBP, OSER1, OSTC, OSTM1, OTUD5, OXSM, P4HB, PACS1, PAFAH1B3, PAICS, PAIP2, PAK1IP1, PALM2AKAP2, PANK2, PANK3, PARD3B, PARK7, PATL1, PAWR, PCCA, PCF11, PCGF1, PCK2, PCLAF, PCM1, PCNA, PCNX4, PDAP1, PDCD4, PDCL3, PDE8A, PDF, PDIA4, PDLIM1, PDLIM7, PDPK1, PDRG1, PEBP1, PEG10, PEPD, PERP, PET100, PEX13, PFDN1, PFDN5, PGAM1, PGD, PGK1, PGM1, PGM3, PGRMC1, PHACTR2, PHAX, PHB1, PHC2, PHF20L1, PHF23, PHF3, PHIP, PHLDA1, PHLDA2, PHLDB2, PIAS1, PICALM, PIH1D1, PIK3C2A, PIK3R1, PIM3, PIN1, PIN4, PIP4P1, PIP5K1A, PKM, PKN2, PKP4, PLCB1, PLEKHA5, PLEKHM2, PLIN2, PLPP3, PLPP5, PLXNC1, PMAIP1, PMPCA, PNN, PNP, PNPLA8, PNRC1, PNRC2, POGZ, POLD2, POLD4, POLE4, POLR1G, POLR2E, POLR2F, POLR2I, POLR2L, POLR3C, POLR3K, POMP, PON2, POP1, PPARG, PPFIA1, PPIG, PPIL4, PPP1R12A, PPP1R12B, PPP1R15A, PPP1R9A, PPP2R1A, PPP4R1, PPP4R2, PPP4R3A, PPP6R3, PRDX1, PRELID1, PRKAA1, PRKAA2, PROSER2, PROX1, PRPF38B, PRR13, PRRC1, PRXL2A, PSMB10, PSMB5, PSMB7, PSMC1, PSMC3, PSMD13, PSMD2, PSMD3, PSME2, PSMG2, PTBP2, PTGES2, PTGR1, PTMA, PTMS, PTPN2, PTPRK, PTRH2, PTTG1, PUM1, PUM2, PVR, PWWP2A, QDPR, QKI, RAB14, RAB1A, RAB24, RAB28, RAB2A, RAB32, RAB3GAP2, RAB3IP, RAB5A, RAB5C, RAB6A, RAB7A, RAB9A, RABGAP1, RABGGTB, RAC3, RAE1, RAF1, RALGAPB, RAMP1, RAN, RANBP1, RANBP10, RAPGEF2, RARA, RASAL2, RASD1, RASSF1, RB1CC1, RBCK1, RBM26, RBM3, RBM33, RBM39, RBM5, RBP1, RBP2, RBPJ, RBX1, RCAN1, RCC1, RCHY1, RCN2, REEP6, REL, RELB, REST, RETREG1, REV1, REX1BD, RFC1, RGS3, RHOB, RHOU, RIC8B, RICTOR, RIMOC1, RIOK2, RIOK3, RIT1, RLF, RMP64, RNASEH2C, RND1, RND3, RNF111, RNF113A, RNF114, RNF146, RNF181, RNF185, RNF19A, RNF25, RNF4, RNFT1, RO60, ROCK1, RP9, RPA3, RPAIN, RPF2, RPL22L1, RPL7A, RPP38, RPS10-NUDT3, RPS26, RPS27L, RPS6KB1, RRAGC, RRM2, RRN3, RRP1B, RRP8, RSBN1, RSBN1L, RSF1, RSL24D1, RSPRY1, RSRC2, RSU1, RTCA, RTL8B, RTL8C, RTN3, RUSC2, RWDD2A, S100A10, S100A11, S100A13, S100A6, S100P, SAA4, SACK1G, SAMD4A, SAP30BP, SAR1B, SARNP, SARS1, SART3, SAT1, SAT2, SBDS, SCAF11, SCAPER, SCFD1, SCGN, SCN9A, SCP2, SCYL1, SDAD1, SDC4, SDCCAG8, SDE2, SDF2L1, SDHC, SEC11C, SEC23B, SEC24A, SEC24D, SEC31A, SEC61A1, SEC62, SEC63, SEL1L, SELENOF, SELENOK, SELENOM, SELENOS, SEM1, SEPHS2, SEPSECS, SEPTIN9, SERINC1, SERP1, SERPINA6, SERPIND1, SERTAD2, SERTAD3, SESN2, SETD2, SETD5, SETD7, SETX, SF3B1, SF3B2, SGMS1, SH3BGRL3, SH3RF1, SHC1, SINHCAF, SKIL, SKP1, SKP2, SLC16A1, SLC16A7, SLC17A9, SLC19A3, SLC1A4, SLC20A2, SLC22A15, SLC22A9, SLC23A2, SLC25A1, SLC25A25, SLC25A3, SLC25A33, SLC25A36, SLC25A38, SLC25A39, SLC2A8, SLC30A10, SLC30A7, SLC31A1, SLC35B1, SLC38A1, SLC38A2, SLC39A14, SLC3A2, SLC43A1, SLC4A1AP, SLC50A1, SLC6A6, SLC75A1, SLC7A1, SLC7A11, SLC7A2, SLC7A6, SLC7A6OS, SLC9D1, SLIRP, SLTM, SLU7, SMAD2, SMAD3, SMAD5, SMAD7, SMAP1, SMC4, SMCHD1, SMCO4, SMG1, SMIM29, SMIM32, SMLR1, SMNDC1, SMOX, SMPDL3A, SMS, SMURF1, SNAPC1, SNAPC5, SNF8, SNIP1, SNORC, SNRNP25, SNRPC, SNRPD1, SNRPD2, SNRPD3, SNRPE, SNRPG, SNTB1, SNW1, SNX13, SNX2, SNX5, SOD1, SON, SORD, SOX4, SOX6, SOX9, SP1, SP3, SPAG5, SPAG9, SPATA33, SPATS2L, SPCS2, SPEN, SPIN1, SPINK1, SPON2, SPOP, SPR, SPRING1, SPTBN1, SPTY2D1, SQLE, SQSTM1, SRBD1, SREBF2, SREK1, SRP19, SRP54, SRP68, SRP72, SRP9, SRPK2, SRPRB, SRRM1, SRSF10, SRSF11, SRSF4, SRSF5, SSBP2, SSNA1, SSR3, SSU72, STAG1, STAT3, STBD1, STC2, STIP1, STK17A, STMN1, STMP1, STRN3, STX18, STX3, STX5, SUCO, SUMF1, SUMO2, SUPT20H, SWAP70, SYF2, SYNJ2, SYNRG, SYS1, SYVN1, TAB2, TACC1, TAF1A, TAF1D, TALDO1, TANC1, TANK, TAOK1, TARS1, TASOR2, TASP1, TATDN1, TAX1BP1, TAX1BP3, TBC1D15, TBC1D5, TBCB, TBL1XR1, TCEA1, TCEAL9, TCERG1, TCIM, TDG, TEAD1, TEAD2, TECR, TENM2, TENT5A, TERF2IP, TES, TFB2M, TFE3, TFF3, TFG, TGDS, TGFBI, TGFBR2, TGIF1, TGS1, THAP1, THAP5, THBS1, THOC3, THUMPD3, THYN1, TIA1, TIAL1, TIMM44, TIMM8B, TIMM9, TIMP3, TIPARP, TIPRL, TLCD4, TLE1, TLE5, TLK1, TLK2, TM2D1, TM2D2, TM4SF1, TM4SF5, TMBIM6, TMED4, TMED5, TMEM106C, TMEM109, TMEM11, TMEM140, TMEM141, TMEM14A, TMEM14B, TMEM160, TMEM177, TMEM179B, TMEM192, TMEM198, TMEM205, TMEM263, TMEM39A, TMEM41B, TMEM43, TMEM69, TMEM87A, TMEM9, TMEM98, TMF1, TMPO, TMSB10, TMT1B, TMX4, TNFAIP3, TNFRSF10B, TNFRSF12A, TNKS2, TNRC6B, TNS3, TOGARAM1, TOM1, TOMM22, TOMM40, TOMM5, TOP1, TOPORS, TOX3, TP53BP2, TP53INP1, TPGS2, TPI1, TPM2, TPM3, TPP1, TPST1, TRA2A, TRA2B, TRAF4, TRAK2, TRAM1, TRAPPC1, TRIB3, TRIM24, TRIM71, TRIO, TRIP10, TRIP11, TRIP6, TRPM7, TSC1, TSC22D1, TSC22D2, TSEN15, TSPAN13, TSPAN3, TSPAN6, TSPYL2, TSSC4, TST, TSTD2, TTC32, TTC33, TTC38, TTLL7, TTR, TUBA1B, TUBA1C, TUBB, TUBB3, TUBB4B, TUBE1, TUBG1, TULP3, TUSC2, TUT4, TUT7, TVP23B, TXN, TXNDC11, TXNDC17, TXNDC9, TXNL1, TXNRD1, TYMS, TYW3, TYW5, U2AF1L4, UACA, UAP1L1, UBA5, UBALD1, UBD, UBE2B, UBE2D3, UBE2H, UBE2V1, UBL7, UBN1, UBN2, UBR4, UBXN1, UBXN4, UCP2, UFD1, UFL1, UFM1, UGP2, UHRF1, UNG, UNK, UPF2, UPP1, UQCC2, UQCC3, UQCR10, UQCRH, UQCRQ, UROD, UROS, USB1, USO1, USP1, USP15, USP16, USP34, USP42, USP46, USP47, USP8, USP9X, UTP23, UTRN, UVRAG, VAPA, VDAC3, VEZF1, VEZT, VIL1, VMA12, VSNL1, VTI1B, WAC, WAPL, WARS1, WASHC2A, WASHC2C, WASHC4, WASL, WBP2, WBP4, WDFY1, WDR26, WDR45, WDR48, WDSUB1, WEE1, WHAMM, WHR1, WIPI1, WRN, WSB1, WTAP, WWC1, WWOX, XBP1, XPOT, XRCC6, XTBD1, YAE1, YAF2, YIPF2, YIPF4, YIPF5, YIPF6, YJU2B, YME1L1, YPEL2, YPEL5, YTHDC1, YTHDF2, YWHAQ, YY1, YY1AP1, ZBTB17, ZBTB2, ZBTB20, ZBTB35, ZBTB38, ZBTB43, ZBTB5, ZBTB7B, ZC3H13, ZC3H15, ZC3H6, ZC3H7A, ZCCHC10, ZCCHC7, ZCCHC8, ZCCHC9, ZDHHC12, ZDHHC16, ZDHHC24, ZEB1, ZFAND1, ZFAND2A, ZFAND2B, ZFAND3, ZFAND5, ZFAND6, ZFP36, ZFP36L1, ZFR, ZKSCAN1, ZKSCAN5, ZMYM5, ZNF148, ZNF189, ZNF217, ZNF22, ZNF24, ZNF274, ZNF277, ZNF281, ZNF292, ZNF3, ZNF44, ZNF444, ZNF518A, ZNF563, ZNF581, ZNF622, ZNF638, ZNF644, ZNF669, ZNF670, ZNF791, ZNF800, ZNF830, ZNG1E, ZNHIT2, ZRANB1
